Source: Rummagene, which extracts columns of genes from supplementary tables. Genes are given as human symbols even where the study used another organism, and not in the table's order.

Genes (18): NDUFA13 NDUFA11 NDUFB9 NDUFA9 NDUFS7 NDUFA2 NDUFB10 NDUFB1 NDUFV1 NDUFS2 NDUFA12 NDUFS4 NDUFB7 NDUFB4 NDUFB5 NDUFS5 NDUFS1 NDUFB8
Column: msphere.00406-24.nxml-TABLE_2-Abbreviation

Paper: PMC11288018
